Gene lists read by software from the paper's tables and supplementary files (Rummagene). Names were converted to human gene symbols, whatever the organism studied; row order is not kept.

Genes (5): ABO, FGFR1, B4GALNT3, CHST9, KL
Column: supplementary_material_final-v2_ddab263.docx-2-Gene
Caption: Health (LURIC) and Avon Longitudinal Study of Parents and Children (ALSPAC) mothers (Supplementary Material, **Table S1**)  Click here for additional data file

Genes (8): OBP2B, GBGT1, ABO, SURF6, CHST9, FGFR1, SURF1, MED22
Column: supplementary_material_final-v2_ddab263.docx-9-Locus
Caption: Health (LURIC) and Avon Longitudinal Study of Parents and Children (ALSPAC) mothers (Supplementary Material, **Table S1**)  Click here for additional data file

Paper: PMC8895756
